Paper: PMC4116514 (part 6 of 10)
Source: Rummagene, which extracts columns of genes from supplementary tables. Genes are given as human symbols even where the study used another organism, and not in the table's order.

Column: oncotarget-05-3697-s002.xlsx-DTPN-Interaction_A_Symbol
Caption: its substrate protein. In total, we collected 173,460 non-redundant phosphorylation sites in 18,610 proteins (**Supplementary Table S2**)
Genes (1563): A2M, AADAT, AARS1, AARS2, AASS, ABAT, ABCA1, ABCB1, ABCB11, ABCC1, ABCC2, ABCC8, ABCC9, ABCD1, ABCG1, ABL1, ABL2, ABO, ACACA, ACACB, ACAD8, ACADM, ACADS, ACADSB, ACAN, ACAT1, ACAT2, ACE, ACHE, ACOX1, ACP1, ACP3, ACSL1, ACSL3, ACSL4, ACSS1, ACSS2, ACTA1, ACTR2, ACTR3, ACVR1, ACVR1B, ACVRL1, ACY1, ACY3, ADA, ADAM28, ADAM33, ADAMTS5, ADCY1, ADCY2, ADCY5, ADH1A, ADH1B, ADH1C, ADH4, ADH5, ADH7, ADK, ADORA1, ADORA2A, ADORA2B, ADORA3, ADRA1A, ADRA1B, ADRA1D, ADRA2A, ADRA2B, ADRA2C, ADRB1, ADRB2, ADRB3, ADSS1, ADSS2, AFG3L2, AGTR1, AGXT, AGXT2, AHCY, AHR, AIFM1, AK1, AKR1A1, AKR1B1, AKR1B10, AKR1C1, AKR1C2, AKR1C3, AKR1C4, AKR1D1, AKT1, AKT2, ALAD, ALAS1, ALAS2, ALDH18A1, ALDH1A1, ALDH1A2, ALDH1A3, ALDH1B1, ALDH1L1, ALDH2, ALDH3A1, ALDH3A2, ALDH3B1, ALDH3B2, ALDH4A1, ALDH5A1, ALDH6A1, ALDH7A1, ALDH9A1, ALDOA, ALKBH2, ALKBH3, ALOX5, ALPG, ALPP, AMBP, AMD1, AMHR2, AMN, AMT, AMY1A, AMY2A, ANG, ANPEP, ANXA1, ANXA2, AOC3, APAF1, APEX1, APOE, APOH, APP, APRT, AQP1, AR, ARAF, ARF1, ARF4, ARF6, ARG1, ARG2, ARL5A, ARPC1B, ARPC2, ARPC3, ARPC4, ARSD, ART1, ASGR2, ASIC1, ASIC2, ASL, ASMT, ASNS, ASPA, ASPH, ASRGL1, ASS1, ATIC, ATOX1, ATP1A1, ATP2A1, ATP2C1, ATP5F1A, ATP5F1B, ATP5F1C, ATP5F1D, ATP6V1A, ATP6V1B2, ATP8A1, AURKA, AURKB, AVP, AVPR1A, AVPR1B, AXIN1, AZGP1, B2M, B3GAT1, B3GAT3, B4GALT1, B4GALT2, B4GALT3, B4GALT4, BAAT, BAG1, BBOX1, BCAT1, BCAT2, BCHE, BCL2, BDH1, BEX3, BGLAP, BHMT, BHMT2, BLM, BLVRA, BLVRB, BPHL, BPI, BRAF, BST1, BTK, C1QA, C1QB, C1QC, C1R, C1S, C8G, CA1, CA10, CA11, CA12, CA13, CA14, CA2, CA3, CA4, CA5A, CA5B, CA7, CA8, CA9, CACNA1A, CACNA1B, CACNA1C, CACNA1D, CACNA1F, CACNA1G, CACNA1H, CACNA1I, CACNA1S, CACNA2D1, CACNA2D2, CACNA2D3, CACNB1, CACNB2, CACNB3, CACNB4, CACNG1, CAD, CALCR, CALM1, CALR, CALY, CAMK2A, CAMK4, CAMLG, CANT1, CANX, CARS1, CARS2, CARTPT, CASK, CASP1, CASP3, CAST, CAT, CAVIN4, CBS, CCL2, CCL8, CCNA2, CCND1, CD1A, CD2, CD209, CD247, CD33, CD3D, CD3E, CD3G, CD4, CD44, CD46, CD52, CD80, CD86, CDC25B, CDH5, CDIPT, CDK1, CDK15, CDK2, CDK4, CDK5, CDK5R1, CDK6, CDK7, CDK8, CDK9, CDO1, CEACAM1, CEACAM5, CELA1, CES1, CFB, CFL1, CFTR, CGA, CHD1, CHIT1, CHM, CHRFAM7A, CHRM1, CHRM2, CHRM3, CHRM4, CHRM5, CHRNA10, CHRNA2, CHRNA3, CHRNA4, CHRNA5, CHRNA6, CHRNA7, CHRNA9, CHRNB2, CHRNB3, CHRNB4, CKB, CKM, CKMT1A, CKMT2, CLC, CLCNKA, CLEC3B, CLK1, CLK3, CLPB, CLPP, CLPS, CLPX, CMA1, CMAS, CMPK1, CNR1, COL1A1, COL1A2, COL2A1, COMP, COMT, COPG1, COX4I1, COX5A, COX6A2, COX6B1, COX6C, COX7A1, COX7B, COX7C, COX8A, COXFA4, COXFA4L2, CP, CPA1, CPB1, CPE, CPT1A, CPT2, CRAT, CRB2, CREB1, CRH, CROT, CRYBB1, CRYGD, CRYZ, CSAD, CSF1R, CSF2RA, CSF2RB, CSF3R, CSK, CSNK1G1, CSNK1G2, CSNK1G3, CSNK2A1, CTBP1, CTH, CTLA4, CTNNB1, CTNS, CTPS1, CTRB1, CTSA, CTSB, CTSD, CTSK, CTSL, CTSV, CUBN, CXCL1, CXCL12, CXCR1, CYB5A, CYB5R3, CYC1, CYCS, CYGB, CYP11A1, CYP11B1, CYP17A1, CYP27B1, CYP2B6, CYP2C18, CYP2C8, CYP2C9, CYP2D6, CYP3A4, CYP3A5, CYP4A11, CYSLTR1, CYSLTR2, CYTH2, DAO, DAPK1, DAPK3, DAPP1, DARS1, DARS2, DBH, DBNL, DCD, DCK, DCPS, DCXR, DDAH1, DDAH2, DDC, DDR1, DDX6, DECR1, DGKA, DGKD, DGKG, DHCR7, DHFR, DHODH, DHPS, DHRS11, DHRS3, DHRS4, DHRS4L2, DLAT, DLD, DMPK, DNMT1, DNPEP, DPP4, DPP6, DPYD, DRD1, DRD2, DRD3, DRD4, DRD5, DSTN, DUT, EARS2, ECI1, ECI2, EDA, EDNRA, EEF2, EGF, EGFR, EGLN1, EGLN2, EGLN3, EHHADH, ELN, ELOVL4, ENPEP, ENPP1, EPHA2, EPRS1, EPX, ERBB2, ERVW-1, ESD, ESR1, ESR2, ESRRA, ESRRG, ETFDH, F10, F11, F13A1, F2, F2R, F3, F5, F7, F8, F9, FAAH, FABP6, FADS1, FADS2, FARS2, FARSA, FARSB, FASN, FBN2, FBP1, FCER1A, FCGR1A, FCGR2A, FCGR2B, FCGR2C, FCGR3A, FCGR3B, FDPS, FECH, FFAR1, FGA, FGB, FGF1, FGF2, FGFR1, FGFR2, FGFR3, FGFR4, FGG, FKBP1A, FLT1, FLT3, FLT4, FNTA, FNTB, FOLH1, FOLR2, FOS, FPGS, FPR1, FSHR, FTCD, FTH1, FTL, FUCA1, FURIN, FYN, GAA, GABBR1, GABRA1, GABRA2, GABRA3, GABRA4, GABRA5, GABRA6, GABRB1, GABRB2, GABRB3, GABRD, GABRE, GABRG1, GABRG2, GABRG3, GABRP, GABRQ, GABRR1, GABRR2, GABRR3, GAD1, GAD2, GADL1, GALE, GALK1, GALM, GALT, GAMT, GAPDH, GAPDHS, GART, GATB, GATM, GBA1, GCA, GCAT, GCDH, GCGR, GCH1, GCK, GCLC, GCLM, GCSH, GET3, GFER, GFUS, GGCX, GGPS1, GGT1, GHR, GJA1, GLA, GLDC, GLIPR2, GLO1, GLP1R, GLRA1, GLRA2, GLRA3, GLRB, GLRX, GLRX2, GLS, GLS2, GLTP, GLUD1, GLUD2, GLUL, GLYAT, GLYATL1, GLYATL2, GM2A, GMDS, GMPR, GMPS, GNAT1, GNB1, GNG2, GNGT1, GNMT, GNPDA1, GNPTAB, GNRHR, GOT1, GOT2, GP1BA, GP9, GPD1, GPHN, GPI, GPR18, GPRC5A, GPT, GPT2, GPX1, GPX2, GPX3, GPX4, GPX5, GPX6, GPX7, GPX8, GRIA1, GRIA2, GRIA3, GRIA4, GRID1, GRID2, GRIK1, GRIK2, GRIK3, GRIK4, GRIK5, GRIN1, GRIN2A, GRIN2B, GRIN2C, GRIN2D, GRIN3A, GRIN3B, GRK2, GRK3, GRM1, GRM2, GRM3, GRM4, GRM7, GRM8, GSK3B, GSR, GSS, GSTA1, GSTA2, GSTA3, GSTA4, GSTA5, GSTK1, GSTM1, GSTM2, GSTM3, GSTM4, GSTM5, GSTO1, GSTO2, GSTP1, GSTT1, GSTZ1, GUCA1A, GUK1, GUSB, GZMB, H6PD, HADH, HADHA, HAGH, HAL, HAO1, HARS1, HASPIN, HBA1, HBB, HCAR2, HCAR3, HCK, HDAC1, HDAC2, HDAC3, HDAC6, HDAC7, HDAC8, HDC, HEXB, HGF, HIBADH, HIBCH, HIF1AN, HINT1, HK1, HLA-A, HLA-B, HLA-DQA2, HLCS, HMGCR, HMOX1, HMOX2, HNF4A, HNF4G, HNMT, HPGD, HPGDS, HPN, HPRT1, HRAS, HRH1, HRH2, HRH3, HRH4, HS3ST3A1, HSD11B1, HSD11B2, HSD17B1, HSD17B10, HSD17B11, HSD17B2, HSD17B3, HSD17B4, HSD17B6, HSD17B7, HSD17B8, HSD3B1, HSD3B2, HSP90AA1, HSP90AB1, HSP90B1, HSPA1A, HSPA5, HSPA8, HSPG2, HTR1A, HTR1B, HTR1D, HTR1E, HTR1F, HTR2A, HTR2B, HTR2C, HTR3A, HTR4, HTR6, IARS1, ICAM1, IDE, IDH1, IDH3A, IDH3B, IDH3G, IFNAR1, IFNB1, IFNG, IFNGR1, IGF1, IGF1R, IGF2R, IGFBP3, IGFBP7, IKBKB, IL12B, IL1B, IL2RA, IL2RB, IL3, IL3RA, IL5, IL6, IL6R, IMMT, IMPA1, IMPA2, IMPDH1, IMPDH2, INHA, INS, INSR, IRS1, ISG20, ISYNA1, ITGA2B, ITGA4, ITGAL, ITGAV, ITGB1, ITGB3, ITK, ITPKA, IVD, IYD, JAK2, JAK3, JUN, KARS1, KAT2B, KCNA1, KCNC4, KCND2, KCND3, KCNE1, KCNH2, KCNH6, KCNH7, KCNJ1, KCNJ11, KCNJ12, KCNJ3, KCNJ6, KCNJ8, KCNK1, KCNK3, KCNK6, KCNK9, KCNMA1, KCNMB1, KCNMB2, KCNMB3, KCNMB4, KCNN1, KCNN2, KCNN3, KCNN4, KCNQ1, KCNQ2, KCNQ3, KDM5D, KDR, KIF11, KIF1A, KIF5B, KIT, KLK1, KLK6, KRAS, KRT7, KRT8, KYAT1, KYAT3, KYNU, L3HYPDH, L3MBTL1, LARS1, LARS2, LCK, LCMT1, LCN2, LCT, LCTL, LDHA, LDHAL6A, LDHAL6B, LDHB, LDHC, LDLR, LGALS2, LGALS7, LGSN, LIAS, LIG1, LIPF, LIPJ, LIPT1, LMAN1, LPA, LRAT, LRP1, LRP2, LTA, LTA4H, LTC4S, LTF, LY96, LYN, MAF, MAN1B1, MAN2C1, MAOA, MAOB, MAP1A, MAP2K1, MAPK1, MAPK10, MAPK12, MAPK14, MAPK3, MAPK8, MAPK8IP1, MAPKAPK2, MAT1A, MCCC1, MCCC2, MCFD2, MDH1, MDH2, ME1, ME2, ME3, MED1, METAP1, METAP2, MGAM, MGMT, MGST1, MGST2, MGST3, MIF, MMAA, MMAB, MMACHC, MME, MMP1, MMP10, MMP11, MMP12, MMP13, MMP14, MMP15, MMP16, MMP17, MMP19, MMP2, MMP20, MMP21, MMP23B, MMP24, MMP25, MMP26, MMP27, MMP28, MMP3, MMP7, MMUT, MOCOS, MPO, MPST, MRTFA, MSMO1, MSRA, MTAP, MTFMT, MTHFD1, MTHFD2, MTHFR, MTNR1A, MTNR1B, MTR, MTRR, MTTP, MUC2, MVK, MYH14, MYH7, MYL12A, NADSYN1, NAE1, NAGK, NAGLU, NAGPA, NAGS, NARS1, NARS2, NCOA1, NCOA2, NCOR2, NDST1, NDUFA1, NDUFA10, NDUFA11, NDUFA12, NDUFA13, NDUFA2, NDUFA3, NDUFA5, NDUFA6, NDUFA7, NDUFA8, NDUFA9, NDUFAB1, NDUFB1, NDUFB10, NDUFB2, NDUFB3, NDUFB4, NDUFB5, NDUFB6, NDUFB7, NDUFB8, NDUFB9, NDUFC1, NDUFC2, NDUFS1, NDUFS2, NDUFS3, NDUFS4, NDUFS5, NDUFS6, NDUFS7, NDUFS8, NDUFV1, NDUFV2, NDUFV3, NEIL1, NEU1, NFE2L1, NFKB1, NFKB2, NFS1, NGB, NGF, NID1, NME1, NME2, NMNAT1, NMNAT3, NMT1, NNMT, NNT, NOS1, NOS2, NOS3, NPC1L1, NPPB, NPR3, NPSR1, NPTXR, NPY2R, NQO1, NQO2, NR0B1, NR1H2, NR1H3, NR1I2, NR1I3, NR3C1, NR3C2, NSDHL, NT5C2, NT5E, NTRK1, NUDT9, OAT, OAZ1, OAZ2, OAZ3, ODC1, OGDH, OGFOD1, OGFOD2, OPLAH, OPRD1, OPRK1, OPRL1, OPRM1, OTC, OXCT1, OXCT2, OXT, P2RY12, P2RY2, P3H1, P3H2, P3H3, P4HA1, P4HA2, P4HTM, PADI1, PADI2, PADI3, PADI4, PAEP, PAFAH1B3, PAH, PAICS, PAM, PANX1, PAPSS1, PARK7, PARP1, PARP15, PARS2, PC, PCCA, PCCB, PCDH8, PCK1, PCMT1, PCSK1, PCSK2, PCYT1A, PCYT1B, PDC, PDE10A, PDE11A, PDE1A, PDE1B, PDE2A, PDE3A, PDE3B, PDE4A, PDE4B, PDE4C, PDE4D, PDE5A, PDE6G, PDE7A, PDE7B, PDE8A, PDE8B, PDF, PDGFRA, PDGFRB, PDHA1, PDHA2, PDHB, PDK2, PDPK1, PDXDC1, PDXK, PDXP, PECR, PF4, PFAS, PFKFB1, PFKFB4, PFN2, PGA3, PGD, PGGT1B, PGR, PHGDH, PHOSPHO1, PHYH, PHYKPL, PIGA, PIK3C3, PIK3CA, PIK3CD, PIK3CG, PIK3R1, PIK3R2, PIM1, PIN1, PIPOX, PISD, PKIA, PKLR, PKM, PLA2G15, PLA2G1B, PLA2G2A, PLA2G2E, PLA2G4A, PLA2G6, PLAT, PLAU, PLAUR, PLD1, PLEKHA1, PLG, PLOD1, PLOD2, PLOD3, PLPBP, PMAIP1, PMP2, PMS2, PNLIP, PNMT, PNP, PNPO, POLA1, POLE, POLE2, POLE3, POLE4, POMC, POR, PPARA, PPARD, PPARG, PPAT, PPCDC, PPIA, PPIB, PPIC, PPIF, PPIG, PPIH, PPP1CA, PPP2CA, PPP2CB, PPP2R1A, PPP2R2A, PPP3CA, PPP3R1, PRDX2, PRDX5, PREP, PRG2, PRKAA1, PRKAB1, PRKAB2, PRKACA, PRKAR1A, PRKCA, PRKCB, PRKCQ, PROC, PROCR, PRODH, PROS1, PROZ, PRSS1, PRSS3, PSAT1, PSMA1, PSMA2, PSMA3, PSMA4, PSMA5, PSMA6, PSMA7, PSMB1, PSMB2, PSMB3, PSMB4, PSMB5, PSMB6, PSMD1, PTDSS1, PTDSS2, PTGDR2, PTGER1, PTGER2, PTGER3, PTGFR, PTGIR, PTGIS, PTGR1, PTGR2, PTGS1, PTGS2, PTK2, PTK2B, PTPN1, PTPN4, PTPN6, PTPRE, PVR, PYCR1, PYCR2, PYGB, PYGL, PYGM, QDPR, RAB6A, RAB9A, RABGGTA, RABGGTB, RAC1, RAD51, RAMP1, RAMP2, RAP2A, RARA, RARB, RARG, RARRES1, RB1, RBM14, RBP1, RBP3, RCVRN, RDH11, RDH12, RDH13, RDH14, RDH5, RDH8, REG1A, REN, RETSAT, RFK, RFXANK, RHO, RHOA, RHOB, RIDA, RNASE1, RNASE2, RNASE3, RNASE4, ROCK1, RPIA, RPL10L, RPL11, RPL13A, RPL15, RPL19, RPL23, RPL23A, RPL26L1, RPL3, RPL37, RPL5, RPL8, RPLP2, RPS6KA1, RRM1, RRM2, RSL24D1, RTCA, RTN4R, RXRA, RXRB, RYR1, S100A1, S100A12, S100A13, S100A2, S100A4, S100B, S100G, SCARB1, SCN10A, SCN11A, SCN1A, SCN1B, SCN2A, SCN2B, SCN3A, SCN3B, SCN4A, SCN4B, SCN5A, SCNN1A, SCNN1B, SCNN1D, SCNN1G, SCPEP1, SDHA, SDHB, SDHC, SDHD, SDS, SDSL, SEC14L2, SEC14L3, SELE, SELP, SEPSECS, SERPINA5, SERPINB2, SERPINB5, SERPINB6, SERPINC1, SERPIND1, SERPINE1, SETD7, SFRP1, SFTPD, SGK1, SGPL1, SHC1, SHMT1, SHMT2, SIGLEC7, SIGMAR1, SIRT5, SLC12A1, SLC12A2, SLC12A4, SLC12A5, SLC12A6, SLC13A1, SLC13A2, SLC13A3, SLC16A1, SLC16A2, SLC16A3, SLC16A4, SLC16A5, SLC16A6, SLC16A7, SLC18A2, SLC19A2, SLC1A1, SLC1A2, SLC1A3, SLC1A4, SLC1A5, SLC1A6, SLC1A7, SLC22A11, SLC22A4, SLC22A5, SLC22A6, SLC23A1, SLC25A10, SLC25A12, SLC25A15, SLC25A18, SLC25A2, SLC25A20, SLC25A22, SLC25A29, SLC25A4, SLC25A5, SLC32A1, SLC36A1, SLC3A1, SLC6A14, SLC6A2, SLC6A3, SLC6A4, SLC6A5, SLC7A1, SLC7A11, SLC7A2, SLC7A3, SLC7A8, SLC8A1, SMOX, SMPD3, SNRPA, SNU13, SOD1, SORD, SPR, SPTLC1, SPTLC2, SPTLC3, SRC, SRD5A1, SRD5A2, SRPK2, SRR, SSTR1, SSTR2, SSTR5, STAT5B, STK17B, STK26, STMN4, SUCLA2, SUCLG1, SUCLG2, SUCNR1, SULT1A1, SULT1B1, SULT1E1, SULT2A1, SULT2B1, SUOX, SYK, SYT2, TAAR6, TAP1, TARS1, TARS2, TAS1R2, TAT, TBX22, TBXA2R, TFPI, TGM2, TGM3, TH, THRA, THRB, TLR2, TLR4, TLR7, TLR9, TNF, TNFSF13B, TNNC1, TOP1, TOP2A, TOP2B, TPI1, TPR, TRAPPC1, TRAPPC2, TRAPPC3, TRAPPC4, TRAPPC5, TRAPPC6A, TRDMT1, TRPA1, TRPM8, TST, TUBA1A, TUBA1B, TUBA1C, TUBA3C, TUBA4A, TUBA8, TUBB, TUBB1, TUBB3, TUBB4A, TUBB4B, TUBD1, TUBE1, TXNRD1, TYMS, TYR, UCK2, UGDH, UQCR10, UQCR11, UQCRB, UQCRC1, UQCRC2, UQCRFS1, UQCRH, UQCRQ, UTP25, VAMP1, VCAM1, VDAC1, VDAC2, VEGFA, VKORC1, WARS1, XDH, XRCC4, YARS1, YME1L1

Column: oncotarget-05-3697-s002.xlsx-DTPN-Interaction_B_Symbol
Caption: its substrate protein. In total, we collected 173,460 non-redundant phosphorylation sites in 18,610 proteins (**Supplementary Table S2**)
Genes (1611): AARS2, AASS, ABAT, ABCB1, ABCB11, ABCC2, ABCC8, ABCC9, ABCD1, ABCG1, ABL1, ABL2, ACAA1, ACACB, ACADM, ACADS, ACADSB, ACE2, ACHE, ACOX1, ACP1, ACSL1, ACSL4, ACSS1, ACSS2, ACTR3, ACVR1, ACVR1B, ACVRL1, ACY3, ADAM28, ADAM33, ADAMTS5, ADCY1, ADCY5, ADH1A, ADH1B, ADH1C, ADH4, ADH5, ADH7, ADK, ADORA2A, ADORA2B, ADORA3, ADRA1A, ADRA1B, ADRA1D, ADRA2A, ADRA2B, ADRA2C, ADRB1, ADRB2, ADRB3, ADSS1, ADSS2, AFG3L2, AGTR2, AGXT, AGXT2, AHCY, AIFM1, AKR1A1, AKR1B1, AKR1B10, AKR1C1, AKR1C2, AKR1C3, AKR1C4, AKT1, ALAS1, ALAS2, ALDH18A1, ALDH1A1, ALDH1A2, ALDH1A3, ALDH1B1, ALDH2, ALDH3A1, ALDH3A2, ALDH3B1, ALDH3B2, ALDH4A1, ALDH5A1, ALDH6A1, ALDH7A1, ALDH9A1, ALKBH3, ALOX5, AMHR2, AMT, AMY1A, AMY2A, ANG, AOC3, APAF1, APOE, APOH, APRT, AR, ARAF, ARF1, ARF4, ARF6, ARG1, ARG2, ARL5A, ARPC1B, ARPC2, ARPC3, ARPC4, ARPC5, ARSD, ART1, ASIC1, ASIC2, ASL, ASNS, ASPA, ASPH, ASRGL1, ASS1, ATIC, ATOX1, ATP2A1, ATP5F1B, ATP5F1C, ATP5F1D, ATP6V1D, AURKA, AVP, AVPR1B, AVPR2, AXIN1, AZGP1, AZU1, B3GAT1, B3GAT3, B4GALT1, B4GALT2, B4GALT3, B4GALT4, BAAT, BBOX1, BCAT1, BCAT2, BCHE, BDH1, BDKRB2, BEX3, BGLAP, BHMT, BHMT2, BLM, BLVRA, BLVRB, BTK, C1QB, C1QC, C1R, C1S, C8G, CA1, CA10, CA11, CA12, CA13, CA14, CA2, CA3, CA4, CA5A, CA5B, CA7, CA8, CA9, CACNA1A, CACNA1B, CACNA1C, CACNA1D, CACNA1F, CACNA1G, CACNA1H, CACNA1I, CACNA1S, CACNA2D1, CACNA2D2, CACNA2D3, CACNB1, CACNB2, CACNB3, CACNB4, CACNG1, CAD, CALM1, CALR, CALY, CAMK2A, CAMK4, CANT1, CANX, CARS2, CASK, CASP1, CASP3, CAST, CAT, CAVIN4, CBS, CCL2, CCL8, CCND1, CD2, CD209, CD247, CD33, CD3D, CD3E, CD3G, CD4, CD46, CD52, CD86, CDC25B, CDK15, CDK16, CDK2, CDK4, CDK5, CDK5R1, CDK6, CDK7, CDK8, CDK9, CDO1, CEACAM1, CELA1, CES1, CFTR, CGA, CHIA, CHRM1, CHRM2, CHRM3, CHRM4, CHRM5, CHRNA10, CHRNA2, CHRNA3, CHRNA4, CHRNA5, CHRNA6, CHRNA7, CHRNA9, CHRNB2, CHRNB3, CHRNB4, CKM, CKMT1A, CKMT2, CLC, CLEC3B, CLK3, CLPB, CLPP, CLPX, CMA1, CMPK1, CNR2, COL1A2, COL2A1, COL3A1, COMP, COMT, COX4I1, COX5A, COX6A2, COX6B1, COX6C, COX7A1, COX7B, COX7C, COX8A, COXFA4, COXFA4L2, CPB1, CPOX, CPT1A, CPT2, CRAT, CREB1, CRH, CROT, CRP, CRPPA, CRYBB1, CRYGD, CRYZ, CSAD, CSF1R, CSF2RB, CSK, CSNK1G3, CSNK2A1, CTBP1, CTH, CTLA4, CTNNB1, CTSA, CTSD, CTSG, CTSH, CTSL, CTSV, CUBN, CUL9, CUTA, CXCL1, CXCL9, CYB5A, CYB5R3, CYC1, CYCS, CYGB, CYP17A1, CYP19A1, CYP2B6, CYP2C18, CYP2C8, CYP2C9, CYP2D6, CYP3A4, CYP3A5, CYP4A11, CYRIB, CYSLTR1, CYSLTR2, CYTH2, DAO, DAPK1, DAPP1, DARS1, DARS2, DBH, DCK, DCTD, DCXR, DDAH1, DDAH2, DDC, DDR1, DDX6, DECR1, DEFA1, DGKA, DGKD, DGKG, DHCR7, DHFR, DHFR2, DHODH, DHPS, DHRS11, DHRS3, DHRS4, DHRS4L2, DLAT, DLD, DNPEP, DPP4, DPP6, DPYD, DRD1, DRD2, DRD3, DRD4, DRD5, DSTN, DUSP23, DUT, DYRK1A, EARS2, ECI1, ECI2, EDA, EDNRA, EDNRB, EEF2, EGFR, EGLN1, EGLN2, EGLN3, EHHADH, EIF4E, ELANE, ENO1, ENPEP, ENPP1, EPHA2, EPRS1, EPX, ERBB2, ERVW-1, ESR1, ESR2, ESRRA, ESRRG, ETFDH, F10, F11, F2, F3, F5, F7, F8, F9, FAAH, FABP6, FADS1, FADS2, FARSA, FARSB, FBN2, FBP1, FCER1A, FCER1G, FCGR1A, FCGR2A, FCGR2B, FCGR2C, FCGR3A, FCGR3B, FDPS, FDX1, FECH, FFAR1, FGA, FGB, FGF1, FGF2, FGF4, FGFR2, FGFR3, FGFR4, FGG, FKBP1A, FLT1, FLT3, FLT4, FNTA, FNTB, FOLH1, FOLR3, FPGS, FPR1, FSHR, FTCD, FTL, FUCA1, FXYD2, FYN, GAA, GABBR1, GABBR2, GABRA1, GABRA2, GABRA3, GABRA4, GABRA5, GABRA6, GABRB1, GABRB2, GABRB3, GABRD, GABRE, GABRG1, GABRG2, GABRG3, GABRP, GABRQ, GABRR1, GABRR2, GABRR3, GAD1, GAD2, GADL1, GALE, GALK1, GALM, GALT, GAMT, GAPDH, GAPDHS, GART, GATB, GATM, GBA1, GCA, GCAT, GCDH, GCH1, GCK, GCLC, GCLM, GCSH, GET3, GFER, GFUS, GGCX, GGPS1, GGT1, GJA1, GLA, GLDC, GLIPR2, GLO1, GLP1R, GLP2R, GLRA1, GLRA2, GLRA3, GLRB, GLRX, GLRX2, GLS, GLS2, GLTP, GLUD1, GLUD2, GLUL, GLYAT, GLYATL1, GLYATL2, GM2A, GMDS, GMPR, GMPS, GNAS, GNAT1, GNB1, GNG2, GNGT1, GNMT, GNPDA1, GNPTAB, GNRHR, GOT1, GOT2, GP1BA, GPD1, GPHN, GPI, GPR18, GPRC5A, GPT, GPT2, GPX1, GPX2, GPX3, GPX4, GPX5, GPX6, GPX7, GPX8, GRIA1, GRIA2, GRIA3, GRIA4, GRID1, GRID2, GRIK1, GRIK2, GRIK3, GRIK4, GRIK5, GRIN1, GRIN2A, GRIN2B, GRIN2C, GRIN2D, GRIN3A, GRIN3B, GRK2, GRK3, GRM1, GRM2, GRM3, GRM4, GRM5, GRM7, GRM8, GSK3B, GSN, GSR, GSS, GSTA1, GSTA2, GSTA3, GSTA4, GSTA5, GSTK1, GSTM1, GSTM2, GSTM3, GSTM4, GSTM5, GSTO1, GSTO2, GSTP1, GSTT1, GSTZ1, GUCA1A, GUK1, GUSB, GZMB, H6PD, HADH, HADHA, HAGH, HAO1, HARS1, HASPIN, HBA1, HBB, HCAR3, HCK, HDAC2, HDAC3, HDAC6, HDAC8, HDAC9, HDC, HEMK1, HGF, HHEX, HIBADH, HIBCH, HIF1A, HIF1AN, HINT1, HK1, HLA-A, HLA-B, HLA-DQA2, HLCS, HMGCR, HMOX1, HMOX2, HNF4A, HNF4G, HNMT, HPGD, HPGDS, HPN, HPRT1, HRAS, HRH1, HRH2, HRH3, HRH4, HS3ST3A1, HSD11B1, HSD11B2, HSD17B1, HSD17B10, HSD17B2, HSD17B3, HSD17B4, HSD17B6, HSD17B7, HSD17B8, HSD3B1, HSD3B2, HSP90AA1, HSP90AB1, HSP90B1, HSPA1A, HSPA5, HSPA8, HSPG2, HTR1A, HTR1B, HTR1D, HTR1E, HTR1F, HTR2A, HTR2B, HTR2C, HTR3A, HTR4, HTR6, HTR7, IARS1, IARS2, ICAM1, IDE, IDH1, IDH3A, IDH3B, IDH3G, IDI1, IFNAR2, IFNB1, IFNGR2, IGF1R, IGF2R, IGFBP3, IGFBP7, IKBKB, IL12B, IL1B, IL2RA, IL2RB, IL2RG, IL3, IL3RA, IL5, IL6, IL6R, IMMT, IMPA1, IMPA2, IMPDH1, IMPDH2, INCENP, INHA, INPP1, INS, INSR, IRS1, ISG20, ISYNA1, ITGA2B, ITGA4, ITGAL, ITGAV, ITGB1, ITGB2, ITGB3, ITK, ITPKA, ITPRID2, IVD, JAK2, JAK3, JUN, KAT2B, KCNA1, KCNC4, KCND2, KCND3, KCNH2, KCNH6, KCNH7, KCNJ1, KCNJ11, KCNJ12, KCNJ3, KCNJ5, KCNJ6, KCNJ8, KCNK1, KCNK2, KCNK3, KCNK6, KCNK9, KCNMA1, KCNMB1, KCNMB2, KCNMB3, KCNMB4, KCNN1, KCNN2, KCNN3, KCNN4, KCNQ1, KCNQ2, KCNQ3, KDM5D, KDR, KIF11, KIF1A, KIF5B, KIT, KLK1, KLK6, KRAS, KRT8, KYAT1, KYAT3, KYNU, L3MBTL1, LARS1, LARS2, LCK, LCMT1, LCMT2, LCN2, LCT, LCTL, LDHA, LDHAL6A, LDHAL6B, LDHB, LDHC, LDLR, LGALS2, LGALS7, LGSN, LHCGR, LIG3, LIPF, LIPJ, LIPT1, LMAN1, LRAT, LRP1, LRP2, LRRCC1, LTA, LTC4S, LTF, LY96, LYN, MAF, MAN1B1, MAN2A1, MAN2B1, MAN2C1, MAOA, MAOB, MAP1A, MAP2, MAPK1, MAPK10, MAPK12, MAPK14, MAPK3, MAPK8, MAPK8IP1, MAPKAPK2, MAPKAPK3, MAT1A, MAT2A, MATN1, MC2R, MCCC1, MCCC2, MCFD2, MDH1, MDH2, ME1, ME2, ME3, MERTK, MET, METAP2, MGAM, MGMT, MGST1, MGST2, MGST3, MIF, MMAA, MMAB, MMACHC, MME, MMP10, MMP11, MMP12, MMP13, MMP14, MMP15, MMP16, MMP17, MMP19, MMP2, MMP20, MMP21, MMP23B, MMP24, MMP25, MMP26, MMP27, MMP28, MMP3, MMP7, MMP8, MMUT, MOCOS, MPO, MR1, MRS2, MRTFA, MS4A1, MS4A2, MSMO1, MSRA, MTAP, MTFMT, MTHFD1, MTHFD2, MTHFR, MTNR1A, MTNR1B, MTOR, MTR, MTRR, MUC2, MVK, MYH14, MYL12A, MYL6B, NADSYN1, NAE1, NAGK, NAGLU, NAGPA, NAGS, NARS1, NARS2, NCOA1, NCOA2, NCOA5, NCOR2, NDE1, NDST1, NDUFA1, NDUFA10, NDUFA11, NDUFA12, NDUFA13, NDUFA2, NDUFA3, NDUFA5, NDUFA6, NDUFA7, NDUFA8, NDUFA9, NDUFAB1, NDUFB1, NDUFB10, NDUFB2, NDUFB3, NDUFB4, NDUFB5, NDUFB6, NDUFB7, NDUFB8, NDUFB9, NDUFC1, NDUFC2, NDUFS1, NDUFS2, NDUFS3, NDUFS4, NDUFS5, NDUFS6, NDUFS7, NDUFS8, NDUFV1, NDUFV2, NDUFV3, NEIL1, NEU1, NEU2, NFE2L1, NFKB1, NFKB2, NFS1, NGB, NGF, NID1, NISCH, NME1, NME2, NMNAT1, NMNAT3, NMT2, NNMT, NNT, NOC2L, NOS1, NOS2, NOS3, NPC1L1, NPPB, NPR3, NPSR1, NPTXR, NPY, NQO1, NQO2, NR0B1, NR0B2, NR1H2, NR1H3, NR1H4, NR1I2, NR1I3, NR3C1, NR3C2, NRIP1, NRP1, NSDHL, NT5C2, NT5E, NTRK1, NTSR2, NUCB1, NUDT9, OAT, OAZ1, OAZ2, OAZ3, ODC1, OGDH, OGFOD1, OGFOD2, OPLAH, OPRD1, OPRK1, OPRL1, OPRM1, OTC, OXCT1, OXCT2, OXTR, P2RY2, P3H1, P3H2, P3H3, P4HA1, P4HA2, P4HTM, PADI1, PADI2, PADI3, PADI4, PADI6, PAEP, PAFAH1B3, PAH, PAICS, PAM, PAPSS1, PARK7, PARP1, PARP15, PARP2, PARP3, PARS2, PBRM1, PC, PCCA, PCCB, PCDH8, PCMT1, PCSK1, PCSK2, PCYT1A, PCYT1B, PDC, PDE10A, PDE1A, PDE1B, PDE2A, PDE3A, PDE3B, PDE4A, PDE4B, PDE4C, PDE4D, PDE5A, PDE6G, PDE6H, PDE7A, PDE7B, PDE8A, PDE8B, PDE9A, PDGFRA, PDGFRB, PDHA1, PDHA2, PDHB, PDK2, PDK3, PDP1, PDPK1, PDSS1, PDXDC1, PDXK, PDXP, PECR, PF4, PFAS, PFKFB1, PFKFB4, PFKM, PFN2, PGA3, PGD, PGGT1B, PGR, PHGDH, PHOSPHO1, PHYH, PHYKPL, PIGA, PIK3CG, PIK3R1, PIK3R2, PIK3R3, PIM1, PIN1, PIPOX, PISD, PKIA, PKLR, PKM, PLA2G15, PLA2G1B, PLA2G2A, PLA2G2E, PLA2G4A, PLA2G6, PLA2G7, PLAT, PLAU, PLAUR, PLCL1, PLD1, PLD2, PLEKHA1, PLEKHA4, PLG, PLK1, PLOD1, PLOD2, PLOD3, PLPBP, PMAIP1, PMP2, PMS2, PNLIP, PNLIPRP2, PNMT, PNP, PNPO, POLA1, POLA2, POLE, POLE2, POLE3, POLE4, POMC, POR, PPARA, PPARD, PPARG, PPAT, PPCDC, PPIA, PPIB, PPIC, PPIF, PPIG, PPIH, PPP2CA, PPP2CB, PPP2R1A, PPP2R2A, PPP2R5C, PPP3CA, PPP3R1, PPP3R2, PPP4C, PRCP, PRDX2, PRDX5, PRDX6, PREP, PRG2, PRKAA1, PRKAB1, PRKAB2, PRKACA, PRKAR1A, PRKCA, PRKCB, PRKCI, PRKCQ, PRLR, PROC, PROCR, PRODH, PROS1, PROZ, PRSS1, PRSS3, PSAT1, PSMA2, PSMA3, PSMA4, PSMA5, PSMA6, PSMA7, PSMB1, PSMB2, PSMB3, PSMB4, PSMB5, PSMB6, PSMB7, PSMD1, PSMD14, PSMD2, PTCRA, PTDSS1, PTDSS2, PTGDR, PTGDR2, PTGER1, PTGER2, PTGER3, PTGER4, PTGFR, PTGIR, PTGIS, PTGR1, PTGR2, PTGS1, PTGS2, PTH, PTK2, PTK2B, PTPN1, PTPN4, PTPN6, PTPRE, PTPRS, PVR, PYCR1, PYCR2, PYGB, PYGL, PYGM, QDPR, QPRT, RAB6A, RAB9A, RABGGTA, RABGGTB, RAC1, RAD51, RAF1, RAMP1, RAMP2, RAMP3, RAP2A, RARB, RARG, RARRES1, RB1, RBKS, RBM14, RBP1, RBP3, RCVRN, RDH11, RDH12, RDH13, RDH14, RDH5, RDH8, REG1A, RELA, REN, RENBP, RET, RETSAT, RFK, RFXANK, RHO, RHOA, RIDA, RLBP1, RNASE1, RNASE2, RNASE3, RNASE4, ROCK1, ROCK2, RORB, RPIA, RPL10L, RPL11, RPL13A, RPL15, RPL19, RPL23, RPL23A, RPL26L1, RPL3, RPL37, RPL5, RPL8, RPLP2, RPS6KA1, RRM1, RRM2, RRM2B, RSL24D1, RTCA, RTN4R, RXRA, RXRB, RXRG, RYR1, S100A1, S100A11, S100A12, S100A13, S100A2, S100A4, S100B, S100G, S100P, SAA1, SCARB1, SCN10A, SCN11A, SCN1A, SCN1B, SCN2A, SCN2B, SCN3A, SCN3B, SCN4A, SCN4B, SCN5A, SCN9A, SCNN1A, SCNN1B, SCNN1D, SCNN1G, SCPEP1, SDC2, SDHA, SDHB, SDHC, SDHD, SDS, SDSL, SEC14L2, SEC14L3, SEC14L4, SELE, SELP, SEPSECS, SERPINA1, SERPINA5, SERPINB2, SERPINB5, SERPINB6, SERPINC1, SERPIND1, SERPINE1, SETD7, SFRP1, SFTPD, SGK1, SGPL1, SHC1, SHMT1, SHMT2, SI, SIGLEC7, SIGMAR1, SIRT5, SKP1, SLC12A1, SLC12A2, SLC12A3, SLC12A4, SLC12A5, SLC12A6, SLC12A7, SLC13A1, SLC13A2, SLC13A3, SLC16A1, SLC16A2, SLC16A3, SLC16A4, SLC16A5, SLC16A6, SLC16A7, SLC16A8, SLC18A2, SLC19A3, SLC1A1, SLC1A2, SLC1A3, SLC1A4, SLC1A5, SLC1A6, SLC1A7, SLC22A11, SLC22A4, SLC22A5, SLC22A6, SLC22A8, SLC23A1, SLC25A10, SLC25A12, SLC25A13, SLC25A15, SLC25A18, SLC25A2, SLC25A20, SLC25A22, SLC25A29, SLC25A4, SLC25A5, SLC25A6, SLC29A1, SLC32A1, SLC36A1, SLC38A3, SLC3A1, SLC5A6, SLC6A14, SLC6A2, SLC6A3, SLC6A4, SLC6A5, SLC6A7, SLC6A8, SLC6A9, SLC7A1, SLC7A11, SLC7A2, SLC7A3, SLC7A4, SLC7A8, SLC7A9, SLC8A1, SLC9A1, SLC9A6, SLCO2B1, SLK, SMOX, SMPD1, SMPD3, SMPD4, SMS, SNAP25, SNU13, SOAT1, SOD1, SORD, SPIRE2, SPR, SPTLC1, SPTLC2, SPTLC3, SRC, SRD5A1, SRD5A2, SRPK2, SRR, SST, SSTR2, SSTR5, ST14, STAT5B, STK17B, STS, SUCLA2, SUCLG1, SUCLG2, SUCNR1, SULT1A1, SULT1B1, SULT1E1, SULT2A1, SULT2B1, SUOX, SV2A, SYK, SYNC, SYTL4, TAAR1, TAAR6, TACR1, TAP1, TARS2, TAT, TBX22, TBXAS1, TCN1, TF, TFPI, TGM2, TGM3, TH, THBD, THNSL1, THRB, TKTL1, TLR2, TLR4, TLR8, TLR9, TMLHE, TNF, TNFRSF1B, TNFSF11, TNFSF13B, TNK2, TNNC1, TNNC2, TNNI3, TOP1, TOP1MT, TOP2A, TOP2B, TPH1, TPI1, TPK1, TPMT, TPO, TPR, TPSB2, TPSG1, TRAPPC2, TRAPPC3, TRAPPC4, TRAPPC5, TRAPPC6A, TRAPPC6B, TRDMT1, TREM1, TRIM13, TRPA1, TRPM8, TRPV1, TRPV3, TSPO, TST, TTK, TUBA1A, TUBA1B, TUBA1C, TUBA3C, TUBA4A, TUBA8, TUBB, TUBB1, TUBB2B, TUBB3, TUBB4A, TUBB4B, TUBD1, TUBE1, TUBG1, TXNDC12, TXNRD1, TYK2, TYMS, TYR, UAP1, UCK2, UGDH, UGT1A9, UGT3A1, UPRT, UQCR10, UQCR11, UQCRB, UQCRC1, UQCRC2, UQCRFS1, UQCRH, UQCRQ, UTP25, VAMP1, VAMP2, VARS1, VCAM1, VDAC1, VDAC2, VDAC3, VDR, VEGFA, VKORC1, VKORC1L1, VTN, VWF, WARS2, WDFY2, XDH, XRCC4, XYLB, YARS1, YARS2, YES1, YME1L1, ZAP70

Column: oncotarget-05-3697-s004.xlsx-KSIN_hubs-Drugsensitivity_Gene_symbol
Genes (40): AKT2, AKT3, ANXA1, ANXA2, APC, BAX, BCL2L1, BRAF, BRCA1, CAMK4, CDK4, CDK6, CDK7, CTNNB1, EGFR, ERBB2, FGFR2, JAK2, JUN, KRT8, MAPK1, MDM2, MET, MYC, PIM1, PRKAR1A, PTEN, PTK2B, RB1, RET, RPS6KA1, SMAD3, SMAD4, SNRK, STK11, TOP2A, TP53, TRIM24, VHL, WAS

Column: oncotarget-05-3697-s004.xlsx-KSIN_nonhubs-Drugsensitivity_Gene_symbol
Genes (83): ABCB1, ACAP1, ACP1, ALK, ANP32B, APOE, ARID1A, ARNT, BEST1, BMP2K, BRCA2, CALM1, CCND1, CCND2, CCND3, CD44, CDH1, CDKN2A, CHMP3, CLDN3, CTNNA1, CXCR4, DSTN, DUSP3, DUSP6, EXOSC9, EZH2, FBXW7, FGFR3, FLI1, FLT3, HMGN5, HNRNPD, ICAM3, ITGB1, ITGB3, KDR, KRAS, LDHA, MAP3K1, MARK1, MCL1, MEF2C, MST1R, MYCL, MYCN, NCOA2, NF2, NPHP1, NSD2, ORC2, PARP1, PBRM1, PDGFRA, PHLDA1, PIK3R1, PIK3R3, PLAGL2, PTPN12, RAD52, RPS27L, RSBN1, RUNX1, SIK2, SMARCA4, SMARCB1, SP3, SPAG5, SPEN, SPRY2, TAF1, TBXA2R, TEC, TLR5, TOR1AIP1, TRIB2, VAMP3, VAV3, WWTR1, ZBTB44, ZC3H7A, ZCCHC8, ZNF671

Column: oncotarget-05-3697-s004.xlsx-KSIN_nonhubs-124_Drugsensitivity_Gene_symbol
Genes (123): ABCB1, ACAP1, ACP1, AKT2, AKT3, ALK, ANP32B, ANXA1, ANXA2, APC, APOE, ARID1A, ARNT, BAX, BCL2L1, BEST1, BMP2K, BRAF, BRCA1, BRCA2, CALM1, CAMK4, CCND1, CCND2, CCND3, CD44, CDH1, CDK4, CDK6, CDK7, CDKN2A, CHMP3, CLDN3, CTNNA1, CTNNB1, CXCR4, DSTN, DUSP3, DUSP6, EGFR, ERBB2, EXOSC9, EZH2, FBXW7, FGFR2, FGFR3, FLI1, FLT3, HMGN5, HNRNPD, ICAM3, ITGB1, ITGB3, JAK2, JUN, KDR, KRAS, KRT8, LDHA, MAP3K1, MAPK1, MARK1, MCL1, MDM2, MEF2C, MET, MST1R, MYC, MYCL, MYCN, NCOA2, NF2, NPHP1, NSD2, ORC2, PARP1, PBRM1, PDGFRA, PHLDA1, PIK3R1, PIK3R3, PIM1, PLAGL2, PRKAR1A, PTEN, PTK2B, PTPN12, RAD52, RB1, RET, RPS27L, RPS6KA1, RSBN1, RUNX1, SIK2, SMAD3, SMAD4, SMARCA4, SMARCB1, SNRK, SP3, SPAG5, SPEN, SPRY2, STK11, TAF1, TBXA2R, TEC, TLR5, TOP2A, TOR1AIP1, TP53, TRIB2, TRIM24, VAMP3, VAV3, VHL, WAS, WWTR1, ZBTB44, ZC3H7A, ZCCHC8, ZNF671
